Paper: PMC4811505
Gene lists read by software from the paper's tables and supplementary files (Rummagene). Names were converted to human gene symbols, whatever the organism studied; row order is not kept.

Column: oncotarget-07-1895-s003.docx-0-Supplementary_Table_S3_List_of_the_354_Wig-1-bound_RNAs_in_Saos-2_cells
Caption: RNA targets in HCT116 and Saos-2 cells, respectively (Figure 2A; Supplementary Tables S2 and **S3**)
Genes (340): AASDHPPT, ABCD3, ABCE1, ABHD10, ABHD13, ABITRAM, ABRACL, ACADM, ACSL3, ACTR6, AK3, ALG13, AMD1, ANAPC10, ANAPC13, ANKRD46, ANKRD7, ANXA7, AP1S3, API5, ARL5A, ARL8B, ARMC1, ARRDC3, ASF1A, ASNSD1, ASTE1, ATF1, ATG12, ATG5, ATP6V1C1, BAG2, BCAP29, BCKDHB, BIRC2, BKGD, BLOC1S6, BMI1, BNIP3L, BORCS7, BPNT1, BROX, BTBD1, BZW1, C14orf119, C4orf46, CAND1, CAPZA2, CAV1, CAV2, CCDC126, CCN2, CCNG1, CDC50A, CDC7, CENPN, CEP20, CFL2, CGGBP1, CHAC2, CHEK1, CHORDC1, CISD2, CLIC4, CMPK1, CMTM6, CNEP1R1, CNOT7, CNOT8, COMMD8, COPS3, COPS4, COPS8, CPNE8, CRADD, CRBN, CRYZ, CYB5R4, CYCS, CYRIB, DCK, DCPH1, DCUN1D1, DDIAS, DENR, DEPDC1, DESI2, DLD, DNAJB9, DORIP1, DPH3, DPM1, DR1, DRAM2, DTD2, DUSP11, DYNC1I1, DYNC2LI1, ECT2, EEF1AKMT2, EEF1E1, EIF1AX, EIF3E, EIF4E, EIF5A2, ELMOD2, ELOVL4, ELOVL5, ERCC8, ESCO2, ESD, EXOC5, FAABTP, FAM3C, FAM91A1, FAR1, FBXL3, FDX1, FPGT, FYTTD1, G3BP1, GALNT1, GEMIN2, GIN1, GLMN, GLRB, GLS, GMFB, GOLT1B, GON7, GPR180, GPX8, GRSF1, GSKIP, GTF2B, GYG1, HAUS2, HDIP1, HIF1A, HMGN4, HS2ST1, HSD17B11, HSF2, HSPA13, HSPA14, IFT52, INSIG2, KBTBD6, KRCC1, LAMP2, LAMTOR3, LBR, LIN9, LIPA, LMAN1, LNPK, LRRIQ3, LYPLA1, MACIR, MAD2L1, MBNL1, MELK, METTL9, MFN1, MFSD1, MGAT4A, MICU2, MINDY3, MIS12, MMD, MOB4, MOSPD1, MRPL13, MRPL42, MRPL47, MRPL50, MRS2, MTFR1, MTHFD2, MTHFD2L, MTMR2, MTMR6, MYNN, MZT1, NAA50, NCK1, NDFIP2, NDUFA5, NDUFAF4, NDUFB5, NECAB1, NEK7, NIPSNAP3A, NMD3, NSL1, NUDT15, NUP35, NUP37, NUP54, ORC4, ORMDL1, OSGEPL1, OSTM1, OXR1, PBK, PEX3, PGM2, PHOSPHO2, PJA2, PLEKHF2, PLGRKT, PLOD2, PM20D2, POMP, PPA2, PPIL3, PPP1CB, PRELID3B, PRKAG2, PRKRA, PRNP, PRPSAP2, PRXL2C, PSMC6, QTMAN, RAB11A, RAB14, RAB18, RAB23, RAB2A, RABGGTB, RAD51AP1, RBM7, RCN2, RFC3, RFK, RHEB, RLIG1, RMI1, RNF11, RNF138, RNF141, RNFT1, RRM2B, RSL24D1, RWDD4, SAR1B, SCML1, SCOC, SCP2, SDCBP, SEC22C, SEC23A, SEH1L, SGPP1, SHLD2, SHLD3, SINHCAF, SLC25A16, SLC25A24, SLC25A32, SLC30A9, SLC35A3, SLC35A5, SLC38A2, SLC39A6, SLC39A8, SLC71A1, SMIM15, SNRPE, SNX14, SNX24, SNX6, SNX7, SOAT1, SP3, SPTLC1, SSR3, STARD3NL, STARD4, STRADB, STT3B, SUB1, SUCLA2, SUV39H2, TAF13, TAF9, TBC1D15, TBC1D19, TCAIM, TEX30, TEX9, TFAM, TFB2M, THAP2, TIA1, TIMM17A, TMED5, TMEM117, TMEM123, TMEM135, TMEM167B, TMEM263, TMEM38B, TMEM59, TMEM68, TMPO, TMX1, TMX3, TRAPPC13, TRUB1, TSN, TSNAX, TSPAN6, TTC33, TUBD1, TUSC3, TWF1, TWSG1, TXNDC9, UBE2B, UBE2D3, UBE2N, UBLCP1, UFM1, UGCG, UGP2, VAMP7, VPS29, WDR89, XRCC4, YAF2, YIPF4, ZCCHC10, ZDHHC13, ZFAND6, ZFR, ZMPSTE24, ZNF277, ZWILCH

Column: oncotarget-07-1895-s003.docx-0-Supplementary_Table_S3_List_of_the_354_Wig-1-bound_RNAs_in_Saos-2_cells_1
Caption: RNA targets in HCT116 and Saos-2 cells, respectively (Figure 2A; Supplementary Tables S2 and **S3**)
Genes (342): AASDHPPT, ABCD3, ABCE1, ABHD10, ABHD13, ABITRAM, ABRACL, ACADM, ACSL3, ACTR6, AK3, AK6, ALG13, AMD1, ANAPC10, ANAPC13, ANKRD46, ANKRD7, ANXA7, AP1S3, API5, ARL5A, ARL8B, ARMC1, ARRDC3, ASF1A, ASNSD1, ASTE1, ATF1, ATG12, ATG5, ATP6V1C1, BAG2, BCAP29, BCKDHB, BIRC2, BKGD, BLOC1S6, BMI1, BNIP3L, BORCS7, BPNT1, BROX, BTBD1, BZW1, C14orf119, C4orf46, CAND1, CAPZA2, CAV1, CAV2, CCDC126, CCN2, CCNG1, CDC50A, CDC7, CENPN, CEP20, CFL2, CGGBP1, CHAC2, CHEK1, CHORDC1, CISD2, CLIC4, CMPK1, CMTM6, CNEP1R1, CNOT7, CNOT8, COMMD8, COPS3, COPS4, COPS8, CPNE8, CRADD, CRBN, CRYZ, CYB5R4, CYCS, CYRIB, DCK, DCPH1, DCUN1D1, DDIAS, DENR, DEPDC1, DESI2, DLD, DNAJB9, DORIP1, DPH3, DPM1, DR1, DRAM2, DTD2, DUSP11, DYNC1I1, DYNC2LI1, ECT2, EEF1AKMT2, EEF1E1, EIF1AX, EIF3E, EIF4E, EIF5A2, ELMOD2, ELOVL4, ELOVL5, ERCC8, ESCO2, ESD, EXOC5, FAABTP, FAM3C, FAM91A1, FAR1, FBXL3, FDX1, FPGT, FYTTD1, G3BP1, GALNT1, GEMIN2, GIN1, GLMN, GLRB, GLS, GMFB, GOLT1B, GON7, GPR180, GPX8, GRSF1, GSKIP, GTF2B, GYG1, HAUS2, HDIP1, HIF1A, HMGN4, HS2ST1, HSD17B11, HSF2, HSPA13, HSPA14, IFT52, INSIG2, KBTBD6, KRCC1, LAMP2, LAMTOR3, LBR, LIN9, LIPA, LMAN1, LNPK, LRRIQ3, LYPLA1, MACIR, MAD2L1, MBNL1, MELK, METTL9, MFN1, MFSD1, MGAT4A, MICU2, MINDY3, MIS12, MMD, MOB4, MOSPD1, MRPL13, MRPL42, MRPL47, MRPL50, MRS2, MTFR1, MTHFD2, MTHFD2L, MTMR2, MTMR6, MYNN, MZT1, NAA50, NCK1, NDFIP2, NDUFA5, NDUFAF4, NDUFB5, NECAB1, NEK7, NIPSNAP3A, NMD3, NSL1, NUDT15, NUP35, NUP37, NUP54, ORC4, ORMDL1, OSGEPL1, OSTM1, OXR1, PBK, PEX3, PGM2, PHOSPHO2, PJA2, PLEKHF2, PLGRKT, PLOD2, PM20D2, POMP, PPA2, PPIL3, PPP1CB, PRELID3B, PRKAG2, PRKRA, PRNP, PRPSAP2, PRXL2C, PSMC6, QTMAN, RAB11A, RAB14, RAB18, RAB23, RAB2A, RABGGTB, RAD51AP1, RBM7, RCN2, RFC3, RFK, RHEB, RLIG1, RMI1, RNF11, RNF138, RNF141, RNFT1, RRM2B, RSL24D1, RWDD4, SAR1B, SCML1, SCOC, SCP2, SDCBP, SEC22C, SEC23A, SEH1L, SELENOF, SELENOT, SGPP1, SHLD2, SHLD3, SINHCAF, SLC25A16, SLC25A24, SLC25A32, SLC30A9, SLC35A3, SLC35A5, SLC38A2, SLC39A6, SLC39A8, SLC71A1, SMIM15, SNRPE, SNX14, SNX24, SNX6, SNX7, SOAT1, SP3, SPTLC1, SSR3, STARD3NL, STARD4, STRADB, STT3B, SUB1, SUCLA2, SUV39H2, TAF13, TBC1D15, TBC1D19, TCAIM, TEX30, TEX9, TFAM, TFB2M, THAP2, TIA1, TIMM17A, TMED5, TMEM117, TMEM123, TMEM135, TMEM167B, TMEM263, TMEM38B, TMEM59, TMEM68, TMPO, TMX1, TMX3, TRAPPC13, TRUB1, TSN, TSNAX, TSPAN6, TTC33, TUBD1, TUSC3, TWF1, TWSG1, TXNDC9, UBE2B, UBE2D3, UBE2N, UBLCP1, UFM1, UGCG, UGP2, VAMP7, VPS29, WDR89, XRCC4, YAF2, YIPF4, ZCCHC10, ZDHHC13, ZFAND6, ZFR, ZMPSTE24, ZNF277, ZWILCH

Column: oncotarget-07-1895.nxml--Target
Caption: (Hypoxia Inducible Factor 1, Alpha), AMD1 (Adenosylmethionine Decarboxylase 1) and CAV1 (Caveolin 1) (Table **3**)  List of Wig-1-bound RNAs chosen for validation with information regarding their enrichment values in the RIP experiment shown as the log value of the fold-change (logFC) in both HCT116 and Saos2 cells, and the number of AUUUA pentamers found in the 3′UTRs by RSAT softwareMAD2L1MTHFD2CCNG1EIF4ECHEK1RMI1HIF1AAMD1CAV1
Genes (9): AMD1, CAV1, CCNG1, CHEK1, EIF4E, HIF1A, MAD2L1, MTHFD2, RMI1
